Gene lists read by software from the paper's tables and supplementary files (Rummagene). Names were converted to human gene symbols, whatever the organism studied; row order is not kept.

Genes (728): MARCKSL1, UCP2, IGDCC3, ITPRID2, CAMK2N1, OLFML3, RASGRP3, FSTL1, STMN2, SEC14L1, TNFRSF10D, SMTN, PROCR, RDX, JAML, NR2F2, AHNAK, AAK1, PRTN3, ARHGAP6, RALB, RAPGEF5, PRXL2A, CTHRC1, NOTCH1, COL4A1, CD83, NUDT4, ACP5, CLEC10A, GRN, TCIM, GBP4, FBLN1, EGFL7, LTB, LMO4, NFKBIA, CSF3R, AKAP1, HEY1, CLCN3, TGFBR3, CSRP1, CCNB1, DDR2, ABCC4, DIPK2B, TUBA1A, MAP4K4, CMIP, GNG11, FGFR1, HDC, RNASE11, PCOLCE2, ELK3, ITGA5, HPGD, CORO1A, THSD7A, PRSS57, TKT, PLPP3, C1QTNF3, HOMER3, TYMP, COL6A2, CNN3, MAP1B, NUSAP1, CD109, NPY, MPO, MPP1, TMEM141, MKI67, NEDD9, ITGB1, KIF5B, PTMS, AURKA, PECAM1, SAMHD1, KPNA2, IGF1R, LAT, NR2F1, CSF2RB, ZFP36, TBX2, GATA2, PLAGL1, SPRY1, PLK1, PCDH18, S100A9, ADAMTS1, ID1, HLA-E, CENPF, MS4A6A, ATP6V0A1, FLRT2, UTRN, GPC3, DEPP1, CXCL12, ATP1B1, DUSP11, DGKI, LGMN, PLAC8, ITGA1, TGFB1I1, TEK, LYST, HSPG2, CEBPD, ATP11A, CKAP4, HMMR, CNST, FCN1, AGRN, C11orf96, NRP1, ARHGDIB, IGFBP4, LYZ, YBX3, KHDRBS3, VEGFC, DGKH, PMP22, PRDM1, SFRP2, CFAP210, CLEC7A, ADAMTS5, CMAS, KANK3, TJP1, ZFP36L1, GJC2, TSC22D1, SLIT2, IFI27L2, PLEK, IFNGR1, RAB32, KRT8, MAST4, C2CD4B, RGL4, KDELR1, CD68, C1QB, COL6A3, PSTPIP2, CDC50A, KRT82, TCEAL9, EGR1, CAV1, HBD, IGFBP2, NRP2, ACSM3, GAS6, KCNK17, CENPE, KLHL41, POSTN, TGFBI, MADCAM1, LAMC1, NTRK2, FAM89A, REN, FAM167B, DUSP1, KLF2, SELENOM, COL18A1, TIE1, EFNA1, CLDN5, AIF1, TGFB1, DCN, PRTG, SLIT3, DES, RETN, CXCL8, CTNNB1, TPX2, ICAM2, HBG1, SRGN, RGS10, GATA1, EFCAB14, FLT1, WWTR1, CRABP2, SOX6, ARHGAP28, GALNT18, GYPB, CD99, IGFBP7, FMNL3, LAPTM4B, KIF2A, MSRB1, FAM107B, DAAM1, TAGLN2, CKB, TMEM132A, TLN1, FZD6, SERPINF1, DUSP2, SOX7, STAB1, TNNI1, SAT1, PRG2, DST, HLA-DMA, FRZB, DAB2, RHOBTB3, SOX4, THY1, TSHZ2, GASK1B, COL5A2, SCARF1, MRC2, CD24, KDR, SLC43A3, PLXDC2, LRP1, PTPRM, APLNR, TGM2, CCND1, CD84, NT5E, AKAP12, SEMA6A, S100A10, LMO2, RND3, AKAP19, SLC16A1, CFD, FILIP1, PPIF, CD9, PTPN2, LRIG3, AHNAK2, MSMO1, NNAT, APOLD1, CTSZ, ACY3, NT5C3A, BAMBI, PDGFRB, MYO10, PITX2, PTPRB, CAVIN3, EMP1, ETS1, MAPRE2, SETBP1, HES1, FSCN1, TFPI2, IGF2, NFIB, PPIC, LIMS1, HPSE, VAMP5, NPDC1, BRI3, HLA-DRB1, SPINT2, SFRP1, CRIM1, MPZL1, NHERF2, GFI1B, FKBP1A, LUM, TOP2A, BTG1, CDC42EP5, ADGRF5, SPATS2L, MYO6, GP9, SOD2, AFAP1L1, PKIG, GJD3, CIRBP, TUBB2B, FAM124B, TACC1, IGFBP3, TGFBR2, BTG2, HEMGN, CCL3L3, TMEM98, LIMCH1, FCER1G, MFAP4, GUCY1B1, SULF1, SPINK2, MX1, MAF1, NID1, CAVIN2, ANTXR2, CDH11, LRRN3, CD46, APP, IFITM3, KCNK6, IRF8, LPAR6, HES4, RALA, C1orf162, HBG2, F11R, TNFRSF12A, RHOC, LMCD1, MDK, C12orf57, BTK, TIMP3, CCL5, CAVIN1, MS4A3, HOXB3, COL1A1, COL4A2, MECOM, SNCA, LYL1, CSTB, SPTBN1, SCN9A, HLA-DRA, MAX, MYCT1, TPM1, RFLNB, CSTA, TYROBP, CSRP2, KRT19, RBP1, IGFBP5, CDK17, CKS2, KISS1, MMRN2, MAF, SPON1, PRG3, FBLIM1, ZNF521, CDKN1C, CARTPT, TMEM40, MAFB, LYVE1, EDIL3, TUBA4A, CCND3, TMSB15A, HLX, VCL, DCHS1, PPBP, AZU1, CDC42EP3, PRND, H4C3, MBNL2, ATP2B1, CTSC, HAND1, NES, EPX, SHC1, ESM1, GJA5, MCAM, ARGLU1, PADI4, CLC, STC1, CPA3, ADAM15, CAP1, TANK, SLC45A4, RSPO3, PCDH10, CREG1, COL6A1, ACTN1, PMEPA1, TENT5A, TDO2, NPC2, IFI44L, TSPO, COLEC12, PLLP, HAS2, RNF19A, CATSPERE, S100P, RICTOR, SAMSN1, MTUS1, BASP1, HMGB2, HAPLN1, SIPA1L2, JAG2, RHAG, SELENOP, MAGED2, PF4, MNDA, ACTA2, CD276, CCDC80, COL5A1, NAA38, MPIG6B, BLVRB, NOTCH4, TUBB1, DLK1, SPARC, LGALS1, LPL, SOX18, CEBPE, FERMT3, ITGA2B, HCST, DLL4, MTURN, LSP1, FURIN, BICD1, SHANK3, F2R, AFDN, EMCN, HSPA1A, CD47, BGN, THBS1, S100A8, ACVRL1, DEFB1, ILK, NPR3, MYL9, SMS, PPP1R3C, ARHGEF7, CST7, RAB27B, KLF4, NKG7, PRKAR2B, CCL14, NECTIN2, RAP1B, MRC1, CMTM5, CALCRL, TMEM88, PXDN, JAM3, PCDH1, MRI1, TSPAN12, GMPR, MMRN1, APOE, CCL4, HYAL2, CRIP2, GGT5, CCL2, THBD, COL3A1, BACE2, CD93, PRCP, CSF1R, PITX1, KCNH2, IGSF6, CYBB, PDGFRA, SCARB2, CCDC68, ICAM1, S100A4, MXRA8, LGALSL, FCGRT, CGNL1, CD36, RASIP1, TPST2, GRIA4, MYL4, ARHGAP29, S100A6, MGP, UBE2S, MEST, GLIPR1, TAGLN, PLK2, MARCKS, GADD45A, AGR2, LIFR, STOM, NRGN, JUN, INSIG1, PTN, DLGAP5, MMP2, CDKN2D, SLC44A1, MAP1LC3A, NCKAP1, UNC5B, BCL6B, NICOL1, TM4SF1, ITM2C, S100A13, PDLIM1, GCA, RNASE12, CCDC85B, HEY2, PLEKHG1, IL32, GJA1, HLA-DPA1, COL21A1, ADM, SERINC5, LDB2, ZNF503, STAB2, ADGRL4, GPR183, ADAMTS9, GJA4, PHLDA1, HBE1, PCOLCE, RGS18, PCDH17, CDC20, C1QA, MMP9, ISG15, ANXA2, PEG10, CLEC14A, FAM110B, SDCBP, SVIL, HMGCS1, EDNRA, TM4SF18, USP31, BPI, ARL4C, ITGA9, TFPI, F13A1, EOGT, KLF6, PLVAP, ECE1, A2M, KRT18, PLAAT3, ACKR3, DOCK6, SSTR1, PREX2, GP1BA, PRSS23, SERPINH1, TIMP1, MMP14, LAPTM4A, RNASE2, COL1A2, PRAM1, CLEC1B, ANXA11, GADD45G, RPS6KA2, SNAI2, EFNB2, CDH5, LPP, FN1, CD52, RAMP2, ARHGEF12, ALAS1, RUFY1, CD34, SOX11, CD74, SEPTIN11, DOCK4, FLT4, TCN2, CCL3, UBE2C, ASPM, BIN2, JCHAIN, DOCK9, SQLE, ID3, PLXND1, LTBP1, FKBP10, SOX17, JAG1, GDPD5, TUBB4B, HAND2, PLEC, CTSS, SEMA4C, NCF2, BAALC, HLA-DMB, PCDH12, ITGB2, CST3, SHE, ITGA8, LRP6, CALD1, TNFAIP3, SNRK, ANXA1, RASGRP2, VIM, TUBA1C, PLAT, RASSF4, VCAN, CTSB, SLC2A3, CCL4L2, IL1RN, CXCR4, BST2, C1QC, SDC2, RNASE1, LDLR, ARHGAP18, JUNB, CXCL14, TCF4, TSPAN18, ID2, DEFA4, IL1B, ARRDC3, ESAM, KLHL4, S100B, TMBIM6, CD40, PPDPF, KRT81, GIMAP4, SERPINB1, MYLK, SELP, S100A16, RHOJ, NID2, LBH
Column: 41587_2024_2360_MOESM6_ESM.xlsx-Allmarkers-Supplementary_Table_4_Cluster_specific_gene_expression_in_integrated_sample_data_from_scRNA_sequencing_analysis_shown_in_Fig_3c

Genes (705): CLCN3, COL4A1, GDPD5, KCNK6, HCST, PLK1, KRT8, SOX17, SLC16A1, CST3, CRIP2, ARL4C, IGFBP7, MARCKS, FBLIM1, CENPE, DLL4, ACVRL1, TDO2, PLEKHG1, PSTPIP2, PLEK, S100A8, RPS6KA2, DEPP1, NPY, NRP2, CDC20, PEG10, ARHGEF7, ITGA2B, MMRN2, CD83, LUM, MSRB1, CEBPD, SEPTIN11, C11orf96, PRSS23, ITGA8, KDR, LIFR, MAF, FERMT3, SVIL, TGFB1, CDK17, CSRP1, IGFBP4, S100A10, MYLK, NT5E, MSMO1, IFI27L2, ITGA5, RGS10, SOX11, HPSE, CXCL14, NPDC1, THY1, MS4A6A, SOX6, GPC3, PROCR, ITPRID2, TKT, TMEM88, USP31, IGF1R, ARHGAP28, PITX2, SDCBP, VEGFC, BGN, COL18A1, TSC22D1, BACE2, DST, IRF8, MAP1LC3A, COL6A3, FURIN, VCAN, MYO6, PDGFRA, JAM3, RBP1, LRRN3, THBS1, EDNRA, ANTXR2, PRG2, SDC2, NKG7, PRDM1, GP9, HEMGN, DGKI, DUSP2, CXCL12, GASK1B, SCN9A, CCL5, NRGN, HAS2, EGFL7, JUN, ACSM3, PCOLCE, PTPRM, BTK, S100A6, IL32, ZFP36L1, SERPINB1, ACY3, EFNB2, BTG1, S100A16, RAP1B, ZFP36, TGFBR3, NR2F2, C2CD4B, MCAM, JAG1, PCDH10, TAGLN2, PRTN3, RASIP1, ID1, PLEC, GJA1, RHOBTB3, LGMN, LBH, PRAM1, ATP6V0A1, TAGLN, BRI3, KLHL4, LMO2, ACTN1, KRT19, ISG15, KISS1, VIM, PLPP3, SLC44A1, BST2, SAT1, PLXDC2, CKB, RFLNB, ID2, TNFAIP3, NID1, PREX2, C12orf57, LRP6, TPM1, IL1B, FSCN1, ARHGAP29, PECAM1, ESAM, GRN, MKI67, HMMR, MPIG6B, SLIT2, SOX4, CSTA, DOCK9, SLC43A3, CD9, CAP1, CMAS, CD46, LTBP1, GATA2, CARTPT, CLEC7A, HLA-DMB, CTSS, ALAS1, DOCK6, FCER1G, GAS6, MS4A3, LDLR, TACC1, ADGRF5, TCIM, ZNF503, TPX2, NRP1, SAMSN1, SHANK3, PRND, PF4, CNST, SAMHD1, SPINK2, HLX, C1QTNF3, PPBP, CCDC85B, NT5C3A, TBX2, CTSB, SULF1, FAM167B, CXCL8, S100A13, AKAP19, SFRP2, CD47, ITGA9, CLEC14A, TIE1, NUSAP1, CCND3, TM4SF18, ILK, TUBA1A, TENT5A, FLT4, LSP1, AHNAK, CIRBP, GYPB, LIMS1, ADAMTS1, ITM2C, DAAM1, FLT1, CTNNB1, STAB2, PTPRB, ARHGEF12, GGT5, IFNGR1, RAB32, IFITM3, SEMA6A, CDC50A, LMCD1, TUBA4A, MRC1, SEMA4C, TGFBR2, TMEM132A, ACP5, KLF4, TMEM40, HMGCS1, ARGLU1, RNF19A, NPC2, CD52, NAA38, S100B, POSTN, PRCP, APLNR, TUBB2B, DOCK4, TNFRSF10D, MARCKSL1, MPP1, MAX, WWTR1, UTRN, KIF5B, TUBA1C, C1orf162, CALD1, SPRY1, SEC14L1, MBNL2, TANK, REN, NFKBIA, STAB1, LRIG3, OLFML3, BIN2, FILIP1, LYST, HPGD, DLK1, MAP1B, PITX1, PLAT, KCNK17, CCND1, PRG3, MTURN, NECTIN2, STOM, EPX, MRI1, TFPI, SERPINF1, DIPK2B, CST7, AURKA, PKIG, CAV1, KLF6, ATP1B1, LYL1, FZD6, ADAM15, CRABP2, COL21A1, CCL3, IGFBP5, HDC, HMGB2, SOX7, PXDN, F13A1, CRIM1, ARHGDIB, SHE, SFRP1, NCF2, MMRN1, ITGA1, JCHAIN, RDX, CD36, SERINC5, GADD45A, LDB2, SNAI2, EFNA1, SRGN, BICD1, NID2, BPI, CD40, LIMCH1, CD34, CTSZ, GBP4, FCGRT, RAB27B, NICOL1, KRT18, NFIB, COL5A1, BASP1, CSF1R, AKAP12, GP1BA, CDKN2D, COL1A2, C1QC, AFAP1L1, MAPRE2, CTSC, ARRDC3, SNCA, ATP11A, CTHRC1, DUSP1, CENPF, GUCY1B1, CDH11, CAVIN2, PRXL2A, SSTR1, HES1, CLC, IGSF6, HLA-DRB1, THSD7A, TCN2, TLN1, LYZ, CKS2, IGFBP3, PCDH1, CXCR4, RASGRP3, KPNA2, NOTCH4, TMEM98, GALNT18, RASGRP2, ETS1, GRIA4, TOP2A, DCHS1, CFD, APP, JUNB, ADGRL4, TUBB1, GADD45G, CLEC10A, PLK2, RNASE2, PHLDA1, PLVAP, COL3A1, EGR1, FN1, HLA-DMA, MYL4, RSPO3, MMP14, PLAGL1, HBG2, MAST4, MECOM, DCN, DLGAP5, EDIL3, TSPAN18, PRTG, CCL2, EOGT, TPST2, KDELR1, IGF2, EMP1, PADI4, S100A4, CCL3L3, C1QB, SCARB2, JAG2, FBLN1, CAVIN3, COL4A2, SLC45A4, TIMP1, CAMK2N1, S100A9, TGFB1I1, EMCN, PTMS, ICAM2, NPR3, CDKN1C, MMP9, SMTN, HOXB3, AZU1, FAM110B, LMO4, ELK3, LPL, CALCRL, CREG1, HAND1, CDC42EP5, VAMP5, PMEPA1, PRKAR2B, COL6A1, LPAR6, KIF2A, ANXA2, MPZL1, HLA-E, FGFR1, COL1A1, SERPINH1, RND3, AGRN, CCDC68, CDC42EP3, CYBB, C1QA, PPIF, TJP1, RALA, RALB, GIMAP4, CSF3R, MNDA, LAT, RICTOR, FAM124B, CKAP4, TYMP, SHC1, MMP2, SLIT3, FSTL1, MYL9, AIF1, UCP2, RGL4, CSTB, IL1RN, SOX18, NCKAP1, CEBPE, SIPA1L2, TMSB15A, GLIPR1, HOMER3, PLXND1, APOLD1, ECE1, ASPM, LAMC1, HLA-DRA, KLF2, CD24, RETN, CCNB1, NES, PCDH12, RNASE1, RAPGEF5, HBE1, NOTCH1, ICAM1, CD74, PCDH18, GMPR, HAND2, DAB2, NTRK2, CMTM5, ABCC4, INSIG1, MAGED2, DES, SPARC, KCNH2, AGR2, CLEC1B, SELENOM, STC1, IGDCC3, SELENOP, PMP22, CFAP210, TUBB4B, CD99, UBE2S, PLAAT3, FKBP10, COL5A2, UNC5B, ANXA1, HYAL2, SELP, GFI1B, PTN, CNN3, IFI44L, FAM89A, AAK1, HBD, MADCAM1, DDR2, PCDH17, PDGFRB, HLA-DPA1, SPINT2, CCL4, MAP4K4, RHOC, CD93, CD109, SPTBN1, TMBIM6, SNRK, GPR183, FRZB, RHOJ, TM4SF1, TSHZ2, FKBP1A, GCA, F11R, ITGB1, MDK, MPO, COL6A2, TSPO, PPIC, ARHGAP18, MEST, ID3, LPP, LGALS1, F2R, TCF4, NEDD9, HBG1, FAM107B, ADAMTS9, IGFBP2, SPATS2L, CPA3, A2M, PLAC8, DGKH, GATA1, NUDT4, CD84, MYCT1, LYVE1, HAPLN1, CD68, CORO1A, GJA5, BAMBI, ACTA2, KANK3, NR2F1, ACKR3, MGP, TYROBP, TMEM141, BCL6B, HSPA1A, MAFB, GNG11, ITGB2, ARHGAP6, RASSF4, ADM, SPON1, S100P, MXRA8, CSRP2, SETBP1, ATP2B1, TCEAL9, SQLE, CCL4L2, RGS18, ZNF521, RHAG, RAMP2, FLRT2, VCL, MFAP4, PPDPF, THBD, H4C3, MYO10, KHDRBS3, RUFY1, HEY1, HSPG2, SLC2A3, LGALSL, CMIP, ESM1, PRSS57, FCN1, TGM2, PPP1R3C, YBX3, STMN2, CLDN5, DEFA4, HES4, COLEC12, MRC2, BLVRB, HEY2, CDH5, PDLIM1, CGNL1, FMNL3, AFDN, LAPTM4B, NNAT, GJA4, CCDC80, TNNI1, LTB, UBE2C, TEK, SMS, CSF2RB, BTG2, LAPTM4A, CAVIN1, CD276, BAALC, JAML, SCARF1, TIMP3, MTUS1, EFCAB14, SOD2, APOE, NHERF2, MX1, TGFBI
Column: 41587_2024_2360_MOESM6_ESM.xlsx-Allmarkers-Unnamed_7

Genes (66): HES4, PTMS, SPARC, PCOLCE, HAND1, CALD1, FRZB, LUM, COL18A1, COL6A1, EDNRA, HES1, COL1A1, PDGFRB, COL6A3, SDC2, IGFBP3, COL5A1, TMEM141, REN, FN1, TSHZ2, TMSB15A, PEG10, DCN, FBLN1, COL4A2, ID1, LAPTM4A, CSRP2, BGN, THY1, TAGLN, CDH11, TGFBI, MEST, AKAP12, DLK1, LRRN3, CXCL12, BASP1, COL5A2, NNAT, ATP2B1, PITX2, COL1A2, POSTN, SFRP1, HAND2, SEPTIN11, PPDPF, IGF2, ID3, CTHRC1, APOE, COL6A2, TPM1, COL3A1, RHOBTB3, IGDCC3, VCAN, KRT8, CXCL14, MDK, PTN, VIM
Column: 41587_2024_2360_MOESM6_ESM.xlsx-STROM1-gene

Genes (106): CXCL12, PLAT, IGFBP3, PEG10, PDGFRB, HES4, LUM, ID1, IGFBP7, CCDC68, FRZB, PDGFRA, KRT8, TSHZ2, MAP1LC3A, SVIL, SEPTIN11, CDH11, IGDCC3, APOE, TGFBI, SPARC, COL4A2, FN1, TMEM141, MEST, VCAN, SNAI2, BTG1, LAPTM4A, KRT18, NR2F2, RHOBTB3, TDO2, FKBP10, SDC2, COL1A1, CAMK2N1, NR2F1, EDNRA, DCN, ITM2C, S100A10, CDKN1C, RSPO3, RHOC, KHDRBS3, JAG1, AKAP12, CNN3, MXRA8, VIM, TPM1, COL1A2, MAP1B, HAND2, THY1, TAGLN, NICOL1, TUBA1A, RND3, TUBB2B, MAGED2, IGF2, PPIC, COL5A1, SFRP1, MDK, ATP2B1, CRABP2, COL18A1, TIMP1, TBX2, COL5A2, CALD1, PTN, COL3A1, BAMBI, COL4A1, C11orf96, ZFP36L1, SERPINH1, FBLN1, BGN, ITGA1, DLK1, SOX11, PCDH18, SOX4, ID3, IFITM3, BASP1, PCOLCE, CTHRC1, LRRN3, COL6A3, COL6A1, GRIA4, COL6A2, NTRK2, STMN2, PTMS, REN, ACTA2, JUN, CSRP2
Column: 41587_2024_2360_MOESM6_ESM.xlsx-STROM2-gene

Genes (116): C12orf57, SDC2, HES1, HAS2, TPM1, AHNAK, LMCD1, PCOLCE, RBP1, ID3, KRT19, RSPO3, DDR2, TMEM88, CAMK2N1, COL5A2, COL6A3, ZNF503, COL6A1, COL1A1, PEG10, PPIC, SELENOM, IGFBP5, PPP1R3C, TNNI1, SNAI2, SPARC, ZFP36L1, VIM, KISS1, FKBP10, LUM, GADD45G, PDGFRB, IGF2, ID1, CCDC80, TIMP1, FN1, MFAP4, CDH11, CSRP2, PPDPF, ATP2B1, PITX2, CTHRC1, IGDCC3, THY1, HAND1, REN, CXCL14, CALD1, MRC2, PLAT, MGP, FRZB, ITM2C, VCAN, MDK, KDELR1, HAND2, S100A10, PTN, NID2, SFRP2, COL6A2, SFRP1, PDGFRA, CKAP4, ID2, EGR1, COL21A1, COL1A2, OLFML3, COL4A2, BASP1, FAM110B, IFI27L2, COL4A1, NPY, FBLN1, MXRA8, PITX1, SVIL, TMEM98, KRT8, DCN, MMP2, GPC3, MEST, APOE, ATP1B1, ADAMTS1, CDC42EP5, CDKN1C, LRRN3, COL5A1, DES, ITGA8, COL3A1, MAP1B, LBH, IFITM3, BAMBI, SLIT2, NTRK2, DLK1, C1QTNF3, POSTN, SLIT3, CIRBP, IGFBP3, SERPINF1, LAPTM4A, S100A13
Column: 41587_2024_2360_MOESM6_ESM.xlsx-STROM3-gene

Genes (39): SLIT3, COL6A1, REN, COL4A1, POSTN, SLIT2, PTN, COL3A1, NID2, DLK1, PLAT, IGF2, VCAN, LUM, DCN, IGFBP3, MEST, SULF1, COL5A2, PCOLCE, COL6A2, FN1, SFRP2, COL1A2, CDH11, APOE, NTRK2, ADAMTS1, PDGFRA, PITX2, PEG10, MDK, SFRP1, IGFBP5, COL1A1, COL6A3, COL5A1, SPARC, LRRN3
Column: 41587_2024_2360_MOESM6_ESM.xlsx-STROM4-gene

Genes (136): LPAR6, FAM107B, KLF6, KDR, COL4A2, RDX, TIMP3, ICAM1, DAB2, PLVAP, BST2, UTRN, HAPLN1, SLC2A3, SPTBN1, SERPINH1, EGFL7, ESAM, SELENOP, MAF, CDH5, VIM, SHE, SOX4, ZFP36L1, TJP1, ADGRL4, CLDN5, PECAM1, SPATS2L, FLT1, RAMP2, CCL2, MAFB, THBD, IL32, CD34, KLF4, PLAAT3, SHANK3, PLXND1, LAPTM4A, ANXA2, A2M, SOX18, HYAL2, ARL4C, HSPG2, GIMAP4, KLF2, SCARB2, LMO2, NT5E, SEMA6A, FAM89A, MAGED2, STC1, PRTG, ZNF521, TEK, JAM3, TCIM, PMP22, GGT5, ITGB1, IGFBP4, S100A16, EMCN, APP, MARCKSL1, FAM167B, HSPA1A, ELK3, COL4A1, NHERF2, IFITM3, NR2F2, ARHGAP28, KANK3, DUSP1, LYVE1, PLPP3, FN1, SHC1, HPGD, CAV1, RAPGEF5, THSD7A, TGM2, HLA-E, IGFBP5, MADCAM1, EFNB2, MMRN2, HES1, ADGRF5, ID3, LPL, CALCRL, RASIP1, TFPI, RBP1, SQLE, IGFBP2, VAMP5, ICAM2, LIMCH1, S100A6, CCND1, GNG11, TGFBR3, JUN, FLRT2, TIE1, MSMO1, SDCBP, FSCN1, CRIP2, STAB2, ARHGAP29, PLK2, TCN2, HMGCS1, SOX17, CD93, ACVRL1, MARCKS, CAVIN2, LDB2, PCDH17, PRCP, APLNR, TM4SF18, NRP2, TCF4, HOMER3
Column: 41587_2024_2360_MOESM6_ESM.xlsx-VEIN-gene

Genes (98): ARHGAP29, KIF5B, AFAP1L1, KDR, COL4A1, ANXA2, CAV1, FLT1, S100A16, LAMC1, GJA5, CDH5, GJA1, SOX7, MMP9, UNC5B, CLEC14A, THY1, MMP14, ICAM2, MARCKS, PLEC, IGFBP4, PROCR, NPR3, CLDN5, IGF2, IFITM3, MCAM, EMP1, MMRN1, SOX18, WWTR1, CD93, TIMP3, TFPI, COL4A2, ACVRL1, GIMAP4, MARCKSL1, TM4SF1, RAMP2, CGNL1, PXDN, RASIP1, BST2, EFCAB14, NES, UTRN, ITGA5, FILIP1, ADGRL4, CAVIN1, PLK2, TUBA1A, PLXND1, PECAM1, PRSS23, ADAMTS9, CD276, SPARC, CXCR4, DIPK2B, ACSM3, LIFR, DEPP1, ADAM15, BCL6B, JAM3, GJA4, SERPINH1, LYVE1, ESAM, FSTL1, EFNB2, MYO10, AHNAK, HSPG2, CAVIN3, TIE1, MMRN2, TSPAN18, LDB2, PRND, BAALC, NRP1, SERINC5, CRIM1, GNG11, KCNK17, ECE1, PRCP, VAMP5, SPTBN1, ETS1, CRIP2, RNASE1, PLVAP
Column: 41587_2024_2360_MOESM6_ESM.xlsx-ENDO-gene

Genes (192): RNF19A, CSTB, MYCT1, HYAL2, ARHGAP29, RASIP1, CDC42EP3, IGFBP4, BCL6B, YBX3, PLAGL1, CDH5, KLF6, RHOJ, NPR3, PLK2, EGFL7, NUDT4, LDB2, MAP4K4, GBP4, MAST4, PXDN, RALB, PLEKHG1, RICTOR, CRIM1, NPDC1, SOX7, FSCN1, SMTN, TSC22D1, CSRP1, VAMP5, CLDN5, TACC1, BRI3, MARCKSL1, GJA5, MMP9, PREX2, ARRDC3, MMRN2, CARTPT, TCF4, PMEPA1, GJA1, SMS, SPTBN1, LIMCH1, VEGFC, IFITM3, PRSS23, HEY1, ADAMTS9, RNASE1, TSPAN18, MTUS1, RALA, FGFR1, SPRY1, ACVRL1, DIPK2B, PECAM1, SOX18, TJP1, CAV1, CAVIN3, EMP1, KCNK17, CGNL1, AFAP1L1, ITGB1, PTPRB, PLVAP, LYVE1, LAMC1, NRP1, FKBP1A, CCDC85B, WWTR1, ANXA2, ISG15, S100A6, TUBA1A, APOLD1, SLC45A4, THY1, FBLIM1, HLA-E, KLHL4, GIMAP4, MECOM, KDR, DUSP1, FLT1, SOX17, ACKR3, RPS6KA2, TCEAL9, STC1, SERINC5, TGM2, TANK, LAPTM4B, LIFR, MARCKS, AAK1, ECE1, TIE1, VIM, S100A16, CRIP2, HES4, RAPGEF5, MMP14, CALCRL, EFNA1, F2R, BST2, IFI44L, SCN9A, CAVIN1, LRIG3, ARGLU1, DOCK6, EFNB2, COL4A2, TFPI, COL4A1, ICAM2, MYO10, RHOC, CD99, GNG11, ACSM3, CXCR4, TM4SF1, LPP, HSPG2, MMRN1, BAALC, ADGRL4, F11R, IGFBP2, ESAM, ETS1, NOTCH4, JAM3, LIMS1, KLF2, SETBP1, SPATS2L, SSTR1, FCGRT, C2CD4B, SLC2A3, NFIB, TIMP3, PROCR, SNRK, DEPP1, PKIG, RASGRP3, JUNB, NOTCH1, CTNNB1, DLL4, FILIP1, EFCAB14, PRXL2A, FAM124B, PRND, SERPINH1, PHLDA1, CLEC14A, TGFBR2, FMNL3, FAM89A, ITGA5, SHANK3, CD93, RAMP2, PRCP, SEC14L1, GJA4, UNC5B, DOCK9, TGFB1I1, PLXND1, HEY2, MCAM
Column: 41587_2024_2360_MOESM6_ESM.xlsx-ART1-gene

Genes (217): MYCT1, AFDN, CAVIN1, MYO6, SPARC, CDK17, PROCR, DGKH, SEMA4C, GDPD5, GJA5, SLC16A1, HSPG2, HYAL2, ELK3, ICAM2, WWTR1, ARRDC3, RAMP2, LAPTM4B, ADM, SETBP1, CLDN5, NCKAP1, VEGFC, PTPRM, ARHGEF7, UTRN, ARGLU1, F2R, TEK, CLEC14A, MAST4, MARCKS, CDH5, NEDD9, MECOM, RHOJ, THY1, DOCK9, IGFBP2, USP31, ACKR3, CD276, NFIB, TGFBR2, ADGRL4, LRIG3, IGF1R, TNFRSF10D, FLT4, HLX, HEY1, PCDH1, SLC44A1, FLT1, SEMA6A, SPON1, CD9, LPAR6, TM4SF1, RAPGEF5, ECE1, BICD1, CLCN3, A2M, LYVE1, LDLR, CD109, NUDT4, TJP1, TMEM132A, CDC50A, ADGRF5, SOX6, AGRN, GJA4, SOX17, TCF4, ITPRID2, MSMO1, KLHL4, RASGRP3, MMRN1, PTPRB, COL6A2, ARHGAP29, FZD6, ITGA9, EFNA1, MBNL2, LIMCH1, MYO10, COL4A2, NOTCH1, EOGT, IGFBP4, COL18A1, AHNAK, LRP6, TIE1, PLK2, TFPI, CXCR4, SLC45A4, SCARB2, STAB1, GASK1B, DLL4, JAM3, EFNB2, SHANK3, AAK1, PLEC, MMP14, LPP, PRCP, CD40, SLC2A3, TSPAN18, HLA-E, DEPP1, DST, MMRN2, BST2, F11R, FURIN, ESM1, PHLDA1, THSD7A, MTUS1, SCN9A, CD93, PXDN, FCGRT, APP, RNF19A, CALCRL, PCDH10, TMBIM6, CRIM1, SIPA1L2, LDB2, EFCAB14, C2CD4B, COLEC12, COL4A1, STC1, ARHGEF12, TIMP3, MMP9, UNC5B, SPTBN1, NID1, TGFBR3, PRSS23, MRI1, PRND, ATP6V0A1, NPDC1, FSTL1, KLF6, SMTN, PREX2, SCARF1, NOTCH4, APOLD1, PLEKHG1, NECTIN2, PLVAP, BACE2, ESAM, ANTXR2, FMNL3, ITGB1, KCNK17, NRP1, ACSM3, DIPK2B, GALNT18, DOCK4, PLAGL1, EMP1, SOX7, LAMC1, PLXDC2, ACVRL1, ADAM15, SERPINH1, MCAM, RICTOR, CGNL1, ITGA5, RNASE1, DOCK6, PCDH12, PECAM1, HOXB3, LIFR, SSTR1, SERINC5, JAG2, MPZL1, FILIP1, FGFR1, ADAMTS9, EDIL3, CD46, NPR3, HMGCS1, GJA1, GBP4, EMCN, KDR, PLXND1, DCHS1, ATP11A
Column: 41587_2024_2360_MOESM6_ESM.xlsx-ART2-gene

Genes (13): KCNK17, CAVIN1, BST2, MARCKSL1, SPTBN1, EFNB2, GBP4, PRSS23, S100A16, LAPTM4B, VAMP5, CLEC14A, MMP9
Column: 41587_2024_2360_MOESM6_ESM.xlsx-HE-gene

Genes (20): DLGAP5, CCNB1, KPNA2, CKS2, TPX2, CENPF, UBE2C, HMGB2, AURKA, PLK1, UBE2S, NUSAP1, MKI67, CENPE, CDC20, TUBB4B, ASPM, TOP2A, SPINK2, HMMR
Column: 41587_2024_2360_MOESM6_ESM.xlsx-HSPC1_2-gene

Genes (31): CPA3, EPX, LMO4, RFLNB, MS4A3, ALAS1, ANXA1, GATA2, MYL4, SAMSN1, CD84, SLC43A3, SRGN, GYPB, PRSS57, CKB, CD24, CEBPE, H4C3, CFAP210, HDC, RNASE2, TENT5A, PRG3, HBD, CSF2RB, MAX, PLEK, PRG2, CLC, KCNH2
Column: 41587_2024_2360_MOESM6_ESM.xlsx-EMK_Pro1_2_Eos-gene

Genes (93): GP9, PSTPIP2, INSIG1, GUCY1B1, GATA1, LAT, NRGN, PPBP, HCST, MYL9, GP1BA, MMRN1, CMAS, RAB32, PLEK, TAGLN2, MAPRE2, ARHGAP18, FCER1G, LGALSL, PRKAR2B, MTURN, TUBA1C, HBE1, TUBB1, CCL5, THBS1, CAVIN2, RUFY1, F2R, HEMGN, RHAG, CMTM5, RGS18, RASGRP2, GMPR, STOM, RGS10, TMEM40, CMIP, ABCC4, PDLIM1, TIMP3, CCND3, TPST2, RAP1B, ITGA2B, MPIG6B, LIMS1, TGFB1, GADD45A, DGKI, CLEC1B, DAAM1, SNCA, UBE2C, TUBA4A, SELP, VCL, GFI1B, CDKN2D, ACTN1, TLN1, AKAP19, ARHGAP6, MPP1, PF4, PPIF, CD9, HPSE, HBD, BIN2, FERMT3, MYLK, HBG2, CKB, KCNK6, MAX, MYL4, KIF2A, CD84, LYL1, BTK, CD47, CAP1, HBG1, CNST, SPINT2, LTBP1, NAA38, ILK, NT5C3A, RAB27B
Column: 41587_2024_2360_MOESM6_ESM.xlsx-MEGA-gene

Genes (114): JCHAIN, ANXA1, CTSB, PLAC8, MS4A6A, CD36, HLA-DRA, PRDM1, C1orf162, CTSS, CCL4, MNDA, DEFA4, SAT1, AIF1, CD68, CEBPD, IGSF6, HLA-DMB, CD83, SRGN, CLEC10A, MKI67, PRTN3, AGR2, GAS6, S100A8, TOP2A, TYMP, FCGRT, CSTB, CSTA, CCL3, IFNGR1, ACY3, AZU1, FCN1, IL1RN, S100A4, CLEC7A, CD52, CSF3R, MSRB1, LYST, RNASE2, CYBB, BTG2, PADI4, S100P, CCL4L2, MRC1, TKT, CST7, GPR183, TENT5A, S100A9, C1QC, MS4A3, FCER1G, CTSZ, GLIPR1, NKG7, CCL3L3, SERPINB1, SOD2, ZFP36, UCP2, GRN, MX1, LGALS1, CST3, NFKBIA, TNFAIP3, HLA-DMA, CSF1R, C1QB, LYZ, MAF, SAMHD1, ARHGDIB, HLA-DRB1, CD74, NPC2, ACP5, HLA-DPA1, RETN, CORO1A, JAML, BPI, CREG1, RASSF4, NCF2, TYROBP, CXCL8, GCA, CFD, BLVRB, LSP1, TSPO, CTSC, ITGB2, IL1B, S100B, IRF8, C1QA, SELENOP, F13A1, RGL4, PRSS57, LTB, MPO, PRAM1, DUSP2, LGMN
Column: 41587_2024_2360_MOESM6_ESM.xlsx-MYE_Pro1_2_MONO_GRAN-gene

Genes (69): PYCR1, DNAJC12, OTUD1, BCAT1, SLCO3A1, FBN2, CACNA1C, APOC1, TMEM35A, MSC, ABTB2, ST8SIA2, PSPH, STAMBPL1, CD55, RIMS1, PHGDH, RAB33A, TNC, KCNN3, SCGB1A1, ENOX1, HAPLN3, LDLRAD2, ANKRD33B, RGCC, NHERF1, PRSS2, SPTBN5, CARS1, PLAC8, NCOA7, SERPINA5, AJUBA, ATP2A3, IRX3, TULP1, JDP2, MYRF, KRT19, PLPPR3, VEGFA, SV2B, SLC1A5, ATP8A2, WNT4, LHFPL2, EDN1, NET1, MYO7B, DKK3, OCIAD2, SLC7A1, EIF4EBP1, SHMT2, RDH12, GPT2, CACNG4, IGSF9, COL12A1, DKK1, PLA2G3, CDC45, CCDC3, SRPX, METTL27, HBD, PDE3B, SMIM10
Column: 41587_2024_2360_MOESM8_ESM.xlsx-SUP_FIG_3A_930_UP-Unnamed_8

Genes (20): ULBP1, ADM2, MTHFD2, PCK2, HSPG2, SLC24A3, ETV4, ANK2, CLSTN3, PSAT1, TINAGL1, NPR3, FLT4, PRCD, LSR, SLC7A5, SULF2, CHAC1, RBP5, NCKAP5
Column: 41587_2024_2360_MOESM8_ESM.xlsx-SUP_FIG_3A_930_UP-Unnamed_10

Genes (26): IGSF6, RETN, PPP1R14C, C20orf204, H4C8, TMEM182, IGFBP5, NLGN1, IDNK, NCAM1, MPP7, TSHZ2, SV2C, TMEM154, APBB1IP, MMP11, H2AC16, GNG2, CRPPA, RDH5, FAM117A, NHS, PKDCC, CALN1, MGAM, ENTREP2
Column: 41587_2024_2360_MOESM8_ESM.xlsx-SUP_FIG_3A_930_UP-Unnamed_12

Genes (26): NSG1, VCAM1, DEFA4, EDN3, ROR1, CREG2, TRHDE, RSPO1, CXCL8, MSX2, SCG5, EDNRA, LMOD1, BATF2, TDO2, GRIN2A, TENM3, IL1A, RIC3, LCN1, PRSS35, STOX2, CNR1, OPLAH, FRAS1, COL23A1
Column: 41587_2024_2360_MOESM8_ESM.xlsx-SUP_FIG_3A_930_UP-Unnamed_14

Genes (58): RARB, GAS7, PEG10, STC2, NPNT, TLE6, SESN2, TGFBI, DDR2, FBP1, S100A9, RIMS3, TM6SF1, SLC7A11, LIX1, SCRG1, S100P, SLC6A9, PTN, NIBAN1, CLGN, BEND4, FOXC2, DENND6B, MEDAG, KCNG1, RARG, EPHB2, RBP1, ISM1, ZFHX4, KIF1A, ALDH1L2, TNNI1, ITGA8, NR2F1, STAR, ASNS, CRABP2, ST6GALNAC3, TMEM88, TGFB2, CADM1, HIC1, DMKN, DHRS3, S100A8, IGFBP6, PLAT, EXOC3L2, KCNT2, SHISA2, SHISA3, GPC3, ASS1, NKX2-3, CHRM2, FBXO32
Column: 41587_2024_2360_MOESM8_ESM.xlsx-SUP_FIG_3A_930_UP-Unnamed_16

Paper: PMC12339382 (part 1 of 4)
